Paper: PMC6805922
Gene lists read by software from the paper's tables and supplementary files (Rummagene). Names were converted to human gene symbols, whatever the organism studied; row order is not kept.

Column: 41598_2019_Article_51065.nxml--FORMULATION_NUMBER
Caption: The percentage of encapsulation efficiency was calculated using Eq. 1. Results displayed in Table **2**  Encapsulation efficiency (EE) of pDNA inside liposomes using the microfluidic via nanoassemblr and thin film hydration, using rotary evaporator, methodsEEF2F4F6F8
Genes (6): ATP5PF, F2, F3, F5, F7, F8
